Paper: PMC8523066 (part 6 of 6)
Source: Rummagene, which extracts columns of genes from supplementary tables. Genes are given as human symbols even where the study used another organism, and not in the table's order.

Column: pcbi.1009459.s010.csv--Unnamed_230
Caption: **S4 Table**  The DICE Clusters.The gene clusters derived from the DICE dataset created by the GECO metric.(CSV)  Click here for additional data file
Genes (14): PNOC, SVIL, BEND3, DMWD, TCN2, C6orf120, NBPF15, NIP7, PAFAH1B2, BCR, SNURF, SGCD, CLCN5, R3HDM4

Column: pcbi.1009459.s010.csv--Unnamed_231
Caption: **S4 Table**  The DICE Clusters.The gene clusters derived from the DICE dataset created by the GECO metric.(CSV)  Click here for additional data file
Genes (13): GPR34, MMACHC, INF2, CCIN, HEXIM1, LOC728743, MTCL1, ISG15, RAB31, CYTL1, RPP25, PRMT3, LYPD2

Column: pcbi.1009459.s010.csv--Unnamed_232
Caption: **S4 Table**  The DICE Clusters.The gene clusters derived from the DICE dataset created by the GECO metric.(CSV)  Click here for additional data file
Genes (12): PDGFD, MT1X, PKIG, EXOSC4, TET2, SLC28A3, EXD3, MTARC1, LIME1, ATP13A3, PRPF39, TMEM51

Column: pcbi.1009459.s010.csv--Unnamed_233
Caption: **S4 Table**  The DICE Clusters.The gene clusters derived from the DICE dataset created by the GECO metric.(CSV)  Click here for additional data file
Genes (12): IL12A, EIF2S1, MCRS1, MOSMO, OXLD1, DDI1, S1PR3, TRPV2, PFAS, RASGRP4, MAP1LC3C, SFTPB

Column: pcbi.1009459.s010.csv--Unnamed_234
Caption: **S4 Table**  The DICE Clusters.The gene clusters derived from the DICE dataset created by the GECO metric.(CSV)  Click here for additional data file
Genes (12): KEL, CEBPB, ZNF608, NDOR1, HOPX, FCAR, ASPDH, LDHA, THNSL1, RRS1, LGALS9, PLSCR3

Column: pcbi.1009459.s010.csv--Unnamed_235
Caption: **S4 Table**  The DICE Clusters.The gene clusters derived from the DICE dataset created by the GECO metric.(CSV)  Click here for additional data file
Genes (12): TIMM17A, TECPR1, NOXA1, CLEC7A, NMUR1, CYP4F3, FARSA, COL4A3, ANKRD46, FAM110B, FKBP1C, RINL

Column: pcbi.1009459.s010.csv--Unnamed_236
Caption: **S4 Table**  The DICE Clusters.The gene clusters derived from the DICE dataset created by the GECO metric.(CSV)  Click here for additional data file
Genes (12): CXXC5, NCKIPSD, NELFB, RAB24, EVL, ZNF17, PARM1, NARS1, GEMIN4, SHTN1, PHETA1, TNFRSF10C

Column: pcbi.1009459.s010.csv--Unnamed_237
Caption: **S4 Table**  The DICE Clusters.The gene clusters derived from the DICE dataset created by the GECO metric.(CSV)  Click here for additional data file
Genes (12): HTRA4, PAPSS2, NAXD, DYNC1H1, RBM17, ENC1, ZNF775, P2RY12, FPR3, DES, FJX1, ZNF567

Column: pcbi.1009459.s010.csv--Unnamed_238
Caption: **S4 Table**  The DICE Clusters.The gene clusters derived from the DICE dataset created by the GECO metric.(CSV)  Click here for additional data file
Genes (12): NEURL4, GNL2, FAM131A, LSMEM2, CSGALNACT2, UNC13B, ZNF140, MRTFA, PLEKHA2, LRP10, RRM2, TREML4

Column: pcbi.1009459.s010.csv--Unnamed_239
Caption: **S4 Table**  The DICE Clusters.The gene clusters derived from the DICE dataset created by the GECO metric.(CSV)  Click here for additional data file
Genes (12): CLIC4, DCTPP1, OST4, KCNE3, PIK3R4, STT3A, REPS2, RABL6, PPP1R14C, LGALS9C, PHF2, NHS

Column: pcbi.1009459.s010.csv--Unnamed_240
Caption: **S4 Table**  The DICE Clusters.The gene clusters derived from the DICE dataset created by the GECO metric.(CSV)  Click here for additional data file
Genes (12): ARRDC1, SUCNR1, C11orf42, GABARAP, SLC38A11, DPYD, WDR36, P2RY2, CARD11, TMEM238, ZNF420, EPHX4

Column: pcbi.1009459.s010.csv--Unnamed_241
Caption: **S4 Table**  The DICE Clusters.The gene clusters derived from the DICE dataset created by the GECO metric.(CSV)  Click here for additional data file
Genes (12): ZNF780A, TAPT1, CEP295NL, MRPL14, MT1F, H4C11, RPS28, SLC30A1, SFMBT2, SPTLC3, ANKRD34B, PSAT1

Column: pcbi.1009459.s010.csv--Unnamed_242
Caption: **S4 Table**  The DICE Clusters.The gene clusters derived from the DICE dataset created by the GECO metric.(CSV)  Click here for additional data file
Genes (12): ZNF121, ZNF628, GM2A, BPGM, HILPDA, GRINA, STAT2, TPST1, COX19, AEN, SHISA4, LDB1

Column: pcbi.1009459.s010.csv--Unnamed_243
Caption: **S4 Table**  The DICE Clusters.The gene clusters derived from the DICE dataset created by the GECO metric.(CSV)  Click here for additional data file
Genes (12): CAPN8, FUCA1, CTSW, USP32, METTL9, NOL8, RAB40C, DCLK2, SYNCRIP, FCGR3A, EIF4EBP3, COA4

Column: pcbi.1009459.s010.csv--Unnamed_244
Caption: **S4 Table**  The DICE Clusters.The gene clusters derived from the DICE dataset created by the GECO metric.(CSV)  Click here for additional data file
Genes (12): ZNF649, AGER, BNC2, APOBEC3B, NOP10, NOTCH4, DENND5B, GLI4, SIGLEC15, EME2, FEZ2, NAT10

Column: pcbi.1009459.s010.csv--Unnamed_245
Caption: **S4 Table**  The DICE Clusters.The gene clusters derived from the DICE dataset created by the GECO metric.(CSV)  Click here for additional data file
Genes (11): LST1, GPAA1, ZNF770, SLC22A4, FGD6, SLCO4C1, CAPRIN1, EHMT2, MZB1, INSR, CYB5D1

Column: pcbi.1009459.s010.csv--Unnamed_246
Caption: **S4 Table**  The DICE Clusters.The gene clusters derived from the DICE dataset created by the GECO metric.(CSV)  Click here for additional data file
Genes (11): ZNF335, PODN, TBC1D8, LY6G5C, ARHGAP42, ACTL10, ZDBF2, TSPAN31, SHCBP1, SIRPA, KCNE1

Column: pcbi.1009459.s010.csv--Unnamed_247
Caption: **S4 Table**  The DICE Clusters.The gene clusters derived from the DICE dataset created by the GECO metric.(CSV)  Click here for additional data file
Genes (12): DDX28, GPR20, CCHCR1, LPAR1, LTV1, ZNF551, IKBKE, C11orf24, GRK6, LINGO2, FRAT2, S100Z

Column: pcbi.1009459.s010.csv--Unnamed_248
Caption: **S4 Table**  The DICE Clusters.The gene clusters derived from the DICE dataset created by the GECO metric.(CSV)  Click here for additional data file
Genes (12): PRKCE, CCT7, DDRGK1, KLF11, FAM216A, SLC35F6, PYCR1, OR52K2, CES1, MYO1H, TBC1D3L, CPT1B

Column: pcbi.1009459.s010.csv--Unnamed_249
Caption: **S4 Table**  The DICE Clusters.The gene clusters derived from the DICE dataset created by the GECO metric.(CSV)  Click here for additional data file
Genes (12): TMEM170B, PPM1N, BCOR, CMKLR1, TBC1D3B, EXT1, FRMD3, PDE7B, ZBED8L, URB2, AKT1S1, DENND1C

Column: pcbi.1009459.s010.csv--Unnamed_250
Caption: **S4 Table**  The DICE Clusters.The gene clusters derived from the DICE dataset created by the GECO metric.(CSV)  Click here for additional data file
Genes (12): LOC102724023, C2orf92, C10orf105, SAP25, CLEC6A, ANKRD39, DHX9, ATP6AP2, FZD4, CSF1, ZNF318, CLEC12A

Column: pcbi.1009459.s010.csv--Unnamed_251
Caption: **S4 Table**  The DICE Clusters.The gene clusters derived from the DICE dataset created by the GECO metric.(CSV)  Click here for additional data file
Genes (10): GPX3, SMPDL3A, PAGR1, GK5, ZNF316, AP1S2, TMEM186, GATM, SERPINE2, GPSM3

Column: pcbi.1009459.s010.csv--Unnamed_252
Caption: **S4 Table**  The DICE Clusters.The gene clusters derived from the DICE dataset created by the GECO metric.(CSV)  Click here for additional data file
Genes (10): NDN, S1PR3, MEF2B, RNF208, SLC41A2, AARSD1, PSMD13, MYD88, LDHAL6B, CROCC2

Column: pcbi.1009459.s010.csv--Unnamed_253
Caption: **S4 Table**  The DICE Clusters.The gene clusters derived from the DICE dataset created by the GECO metric.(CSV)  Click here for additional data file
Genes (11): ANG, PHYHD1, COQ2, SYNPO, CRIP1, BZW2, PRR29, ANXA2, ANKRD37, L1TD1, ZNF850

Column: pcbi.1009459.s010.csv--Unnamed_254
Caption: **S4 Table**  The DICE Clusters.The gene clusters derived from the DICE dataset created by the GECO metric.(CSV)  Click here for additional data file
Genes (11): SRSF1, LTC4S, EIF2AK3, ZNF587B, JAKMIP2, AFMID, RTL5, PI4KA, HPDL, CEBPD, JUP

Column: pcbi.1009459.s010.csv--Unnamed_255
Caption: **S4 Table**  The DICE Clusters.The gene clusters derived from the DICE dataset created by the GECO metric.(CSV)  Click here for additional data file
Genes (10): MRPL47, COG8, CFAP57, ZNF683, MSRB3, PRAF2, SLC9C1, FIS1, ZNF438, KCNJ11

Column: pcbi.1009459.s010.csv--Unnamed_256
Caption: **S4 Table**  The DICE Clusters.The gene clusters derived from the DICE dataset created by the GECO metric.(CSV)  Click here for additional data file
Genes (11): TET3, MACROD2, PLAAT3, EPRS1, ZNF670, TLR1, ARPIN, PTX4, NAA80, AIFM3, MBLAC1

Column: pcbi.1009459.s010.csv--Unnamed_257
Caption: **S4 Table**  The DICE Clusters.The gene clusters derived from the DICE dataset created by the GECO metric.(CSV)  Click here for additional data file
Genes (11): SERPINB10, RIN1, AGRN, ECPAS, MATR3, OLIG1, PEX39, TRNP1, BOK, EFCAB12, ASPRV1

Column: pcbi.1009459.s010.csv--Unnamed_258
Caption: **S4 Table**  The DICE Clusters.The gene clusters derived from the DICE dataset created by the GECO metric.(CSV)  Click here for additional data file
Genes (10): IL17REL, NAIP, H2AJ, PRPF4, LYN, DMXL1, STAC3, ATOX1, MCTP1, CPTP

Column: pcbi.1009459.s010.csv--Unnamed_259
Caption: **S4 Table**  The DICE Clusters.The gene clusters derived from the DICE dataset created by the GECO metric.(CSV)  Click here for additional data file
Genes (10): TMEM158, GOLGA8Q, ORAI3, SACK1G, DLEU7, MRPL50, CUX1, ZNF688, PARP14, ABHD14A

Column: pcbi.1009459.s010.csv--Unnamed_260
Caption: **S4 Table**  The DICE Clusters.The gene clusters derived from the DICE dataset created by the GECO metric.(CSV)  Click here for additional data file
Genes (9): CLDN23, XKR7, SLC25A20, CCDC188, APTX, ASTL, RNPEP, CCDC106, CD300E

Column: pcbi.1009459.s010.csv--Unnamed_261
Caption: **S4 Table**  The DICE Clusters.The gene clusters derived from the DICE dataset created by the GECO metric.(CSV)  Click here for additional data file
Genes (9): CEACAM19, CDK3, SMIM3, PECAM1, ERFE, RRP7A, MARCHF3, PPIL1, ZBTB34

Column: pcbi.1009459.s010.csv--Unnamed_262
Caption: **S4 Table**  The DICE Clusters.The gene clusters derived from the DICE dataset created by the GECO metric.(CSV)  Click here for additional data file
Genes (10): TLR10, AP3S1, PRG2, ZNF865, NOTCH2NLA, IRF4, AKAP5, HP, NCBP2AS2, IPO4

Column: pcbi.1009459.s010.csv--Unnamed_263
Caption: **S4 Table**  The DICE Clusters.The gene clusters derived from the DICE dataset created by the GECO metric.(CSV)  Click here for additional data file
Genes (10): GOLGA8J, GRB2, CNTNAP2, H3C1, LILRB4, TGS1, SLC6A9, DOC2B, CORO7, CLEC5A

Column: pcbi.1009459.s010.csv--Unnamed_264
Caption: **S4 Table**  The DICE Clusters.The gene clusters derived from the DICE dataset created by the GECO metric.(CSV)  Click here for additional data file
Genes (10): MITF, NBPF26, H2AC8, UGT8, IKBKG, NOP9, RNASE4, LDLRAD3, DCUN1D5, GAS1

Column: pcbi.1009459.s010.csv--Unnamed_265
Caption: **S4 Table**  The DICE Clusters.The gene clusters derived from the DICE dataset created by the GECO metric.(CSV)  Click here for additional data file
Genes (9): NDUFAF1, RCC1L, MRPL21, RAB39A, CHP1, P2RY14, MILR1, PRF1, H2AC4

Column: pcbi.1009459.s010.csv--Unnamed_266
Caption: **S4 Table**  The DICE Clusters.The gene clusters derived from the DICE dataset created by the GECO metric.(CSV)  Click here for additional data file
Genes (8): C13orf46, TLR5, NPPA, S1PR5, SLITRK4, PNPT1, DACT3, NUDT18

Column: pcbi.1009459.s010.csv--Unnamed_267
Caption: **S4 Table**  The DICE Clusters.The gene clusters derived from the DICE dataset created by the GECO metric.(CSV)  Click here for additional data file
Genes (6): LRPPRC, GPBAR1, PIM3, NHLRC1, DIRAS1, ARSJ

Column: pcbi.1009459.s010.csv--Unnamed_268
Caption: **S4 Table**  The DICE Clusters.The gene clusters derived from the DICE dataset created by the GECO metric.(CSV)  Click here for additional data file
Genes (6): CARD9, OAZ2, RUNDC1, GNG7, WDR12, CXCR2

Column: pcbi.1009459.s010.csv--Unnamed_269
Caption: **S4 Table**  The DICE Clusters.The gene clusters derived from the DICE dataset created by the GECO metric.(CSV)  Click here for additional data file
Genes (6): CUEDC1, PAWR, F2R, PLSCR1, SREBF2, LARP1B

Column: pcbi.1009459.s010.csv--Unnamed_270
Caption: **S4 Table**  The DICE Clusters.The gene clusters derived from the DICE dataset created by the GECO metric.(CSV)  Click here for additional data file
Genes (6): TBKBP1, IFNL1, CD19, LRRK2, RNF135, SINHCAF

Column: pcbi.1009459.s010.csv--Unnamed_271
Caption: **S4 Table**  The DICE Clusters.The gene clusters derived from the DICE dataset created by the GECO metric.(CSV)  Click here for additional data file
Genes (6): P2RY13, RABEP2, NELFE, PHLDA1, H1-0, MXRA7

Column: pcbi.1009459.s010.csv--Unnamed_272
Caption: **S4 Table**  The DICE Clusters.The gene clusters derived from the DICE dataset created by the GECO metric.(CSV)  Click here for additional data file
Genes (6): TDG, ADGRG3, GRAMD1C, HSPA1B, VSTM1, DIPK2A

Column: pcbi.1009459.s010.csv--Unnamed_273
Caption: **S4 Table**  The DICE Clusters.The gene clusters derived from the DICE dataset created by the GECO metric.(CSV)  Click here for additional data file
Genes (6): NUP58, CHST15, KLRC4, HSPA1A, GEN1, SEMA4A

Column: pcbi.1009459.s010.csv--Unnamed_274
Caption: **S4 Table**  The DICE Clusters.The gene clusters derived from the DICE dataset created by the GECO metric.(CSV)  Click here for additional data file
Genes (6): SLC8A1, SETD3, NSUN7, PPP1R10, MFAP1, SIRPB2

Column: pcbi.1009459.s010.csv--Unnamed_275
Caption: **S4 Table**  The DICE Clusters.The gene clusters derived from the DICE dataset created by the GECO metric.(CSV)  Click here for additional data file
Genes (6): HLA-DQB1, KREMEN1, ABCF1, MRGPRX2, RUMY1, SKIC8

Column: pcbi.1009459.s010.csv--Unnamed_276
Caption: **S4 Table**  The DICE Clusters.The gene clusters derived from the DICE dataset created by the GECO metric.(CSV)  Click here for additional data file
Genes (5): ASCL2, CIITA, SULF2, GNL1, PMM2

Column: pcbi.1009459.s010.csv--Unnamed_277
Caption: **S4 Table**  The DICE Clusters.The gene clusters derived from the DICE dataset created by the GECO metric.(CSV)  Click here for additional data file
Genes (6): TSPYL5, EFNA5, MAML3, ADAP2, C17orf107, TXNL4B

Column: pcbi.1009459.s010.csv--Unnamed_278
Caption: **S4 Table**  The DICE Clusters.The gene clusters derived from the DICE dataset created by the GECO metric.(CSV)  Click here for additional data file
Genes (6): TRAPPC5, PRR16, IFITM5, C5AR1, LCN12, UTP4

Column: pcbi.1009459.s010.csv--Unnamed_279
Caption: **S4 Table**  The DICE Clusters.The gene clusters derived from the DICE dataset created by the GECO metric.(CSV)  Click here for additional data file
Genes (6): MFSD6L, ATG7, PTRH2, SORCS2, DHTKD1, NUP62

Column: pcbi.1009459.s010.csv--Unnamed_280
Caption: **S4 Table**  The DICE Clusters.The gene clusters derived from the DICE dataset created by the GECO metric.(CSV)  Click here for additional data file
Genes (6): FAM43A, ALG3, TMT1A, MPEG1, AFG3L2, RNF41

Column: pcbi.1009459.s010.csv--Unnamed_281
Caption: **S4 Table**  The DICE Clusters.The gene clusters derived from the DICE dataset created by the GECO metric.(CSV)  Click here for additional data file
Genes (6): FAM114A1, PRSS57, IFRD2, SERBP1, DEXI, SP1

Column: pcbi.1009459.s010.csv--Unnamed_282
Caption: **S4 Table**  The DICE Clusters.The gene clusters derived from the DICE dataset created by the GECO metric.(CSV)  Click here for additional data file
Genes (6): DYRK3, IFIT1, BACE2, BTBD19, CFD, PDE6G

Column: pcbi.1009459.s010.csv--Unnamed_283
Caption: **S4 Table**  The DICE Clusters.The gene clusters derived from the DICE dataset created by the GECO metric.(CSV)  Click here for additional data file
Genes (6): EVI2B, NDUFAF8, S100A6, RGS7, CHAC2, CLDN24

Column: pcbi.1009459.s010.csv--Unnamed_284
Caption: **S4 Table**  The DICE Clusters.The gene clusters derived from the DICE dataset created by the GECO metric.(CSV)  Click here for additional data file
Genes (5): SNRPG, WDR46, CAMK1D, CD300LF, PTCH1

Column: pcbi.1009459.s010.csv--Unnamed_285
Caption: **S4 Table**  The DICE Clusters.The gene clusters derived from the DICE dataset created by the GECO metric.(CSV)  Click here for additional data file
Genes (6): MACC1, PWP2, CSF2RA, POLR2D, GOLGA8R, RXRA

Column: pcbi.1009459.s010.csv--Unnamed_286
Caption: **S4 Table**  The DICE Clusters.The gene clusters derived from the DICE dataset created by the GECO metric.(CSV)  Click here for additional data file
Genes (6): CARMIL3, TGM2, LILRA5, OLFML1, PGAM5, AMMECR1L

Column: pcbi.1009459.s010.csv--Unnamed_287
Caption: **S4 Table**  The DICE Clusters.The gene clusters derived from the DICE dataset created by the GECO metric.(CSV)  Click here for additional data file
Genes (6): CENPW, HSPD1, KCNH8, ZNF324B, SPIN4, SOWAHD

Column: pcbi.1009459.s010.csv--Unnamed_288
Caption: **S4 Table**  The DICE Clusters.The gene clusters derived from the DICE dataset created by the GECO metric.(CSV)  Click here for additional data file
Genes (6): CD300LD, CALHM6, PCDH9, YJEFN3, SHQ1, GPR141

Column: pcbi.1009459.s010.csv--Unnamed_289
Caption: **S4 Table**  The DICE Clusters.The gene clusters derived from the DICE dataset created by the GECO metric.(CSV)  Click here for additional data file
Genes (6): CMC1, PINX1, SRPRB, SRGAP2B, LILRB3, CCSER1

Column: pcbi.1009459.s010.csv--Unnamed_290
Caption: **S4 Table**  The DICE Clusters.The gene clusters derived from the DICE dataset created by the GECO metric.(CSV)  Click here for additional data file
Genes (6): HMBS, ZDHHC23, FUT4, RTL8B, DCAF1, GOLGA8M

Column: pcbi.1009459.s010.csv--Unnamed_291
Caption: **S4 Table**  The DICE Clusters.The gene clusters derived from the DICE dataset created by the GECO metric.(CSV)  Click here for additional data file
Genes (6): PLXNB2, RASSF5, SEMA4B, LYAR, KIR2DL4, C19orf38

Column: pcbi.1009459.s010.csv--Unnamed_292
Caption: **S4 Table**  The DICE Clusters.The gene clusters derived from the DICE dataset created by the GECO metric.(CSV)  Click here for additional data file
Genes (5): LITAF, DAPK1, IFNLR1, ENOPH1, S1PR2

Column: pcbi.1009459.s010.csv--Unnamed_293
Caption: **S4 Table**  The DICE Clusters.The gene clusters derived from the DICE dataset created by the GECO metric.(CSV)  Click here for additional data file
Genes (6): SLC30A5, EPOP, NFAM1, ZNF600, SRC, AHNAK2

Column: pcbi.1009459.s010.csv--Unnamed_294
Caption: **S4 Table**  The DICE Clusters.The gene clusters derived from the DICE dataset created by the GECO metric.(CSV)  Click here for additional data file
Genes (6): OLFML2A, RNF145, ADRA2B, TOGARAM2, SERPINA1, LILRA2

Column: pcbi.1009459.s010.csv--Unnamed_295
Caption: **S4 Table**  The DICE Clusters.The gene clusters derived from the DICE dataset created by the GECO metric.(CSV)  Click here for additional data file
Genes (6): LOC102724159, G3BP1, PSAP, CD302, NCR1, SYN3

Column: pcbi.1009459.s010.csv--Unnamed_296
Caption: **S4 Table**  The DICE Clusters.The gene clusters derived from the DICE dataset created by the GECO metric.(CSV)  Click here for additional data file
Genes (5): LILRA6, AKR1C3, BOD1, ZPBP2, INKA2

Column: pcbi.1009459.s010.csv--Unnamed_297
Caption: **S4 Table**  The DICE Clusters.The gene clusters derived from the DICE dataset created by the GECO metric.(CSV)  Click here for additional data file
Genes (5): CLEC17A, DRC12, RPL7L1, CYRIA, FAT4

Column: pcbi.1009459.s010.csv--Unnamed_298
Caption: **S4 Table**  The DICE Clusters.The gene clusters derived from the DICE dataset created by the GECO metric.(CSV)  Click here for additional data file
Genes (5): LCN10, SPTSSB, MPZL1, CCT6A, SIGLEC14

Column: pcbi.1009459.s010.csv--Unnamed_299
Caption: **S4 Table**  The DICE Clusters.The gene clusters derived from the DICE dataset created by the GECO metric.(CSV)  Click here for additional data file
Genes (5): HSH2D, BRK1, NOM1, ZNF669, CTNND1

Column: pcbi.1009459.s010.csv--Unnamed_300
Caption: **S4 Table**  The DICE Clusters.The gene clusters derived from the DICE dataset created by the GECO metric.(CSV)  Click here for additional data file
Genes (5): BCL2L2-PABPN1, ARHGEF12, POLR2K, NUDT16, CNR2

Column: pcbi.1009459.s010.csv--Unnamed_301
Caption: **S4 Table**  The DICE Clusters.The gene clusters derived from the DICE dataset created by the GECO metric.(CSV)  Click here for additional data file
Genes (5): BEND4, PDSS1, CAPZA2, POFUT4, INAFM2

Column: pcbi.1009459.s010.csv--Unnamed_302
Caption: **S4 Table**  The DICE Clusters.The gene clusters derived from the DICE dataset created by the GECO metric.(CSV)  Click here for additional data file
Genes (5): NAGA, CYFIP1, FAM111B, DTHD1, CPSF7

Column: pcbi.1009459.s010.csv--Unnamed_303
Caption: **S4 Table**  The DICE Clusters.The gene clusters derived from the DICE dataset created by the GECO metric.(CSV)  Click here for additional data file
Genes (4): EI24, C1orf53, BLOC1S2, KIAA1671

Column: pcbi.1009459.s010.csv--Unnamed_304
Caption: **S4 Table**  The DICE Clusters.The gene clusters derived from the DICE dataset created by the GECO metric.(CSV)  Click here for additional data file
Genes (4): MPZL2, DDO, IGF2R, PAX5

Column: pcbi.1009459.s010.csv--Unnamed_305
Caption: **S4 Table**  The DICE Clusters.The gene clusters derived from the DICE dataset created by the GECO metric.(CSV)  Click here for additional data file
Genes (4): LIPN, COL13A1, CCT5, TCF4

Column: pcbi.1009459.s010.csv--Unnamed_306
Caption: **S4 Table**  The DICE Clusters.The gene clusters derived from the DICE dataset created by the GECO metric.(CSV)  Click here for additional data file
Genes (4): HLA-DQA1, SLC2A10, MAFB, DLAT

Column: pcbi.1009459.s010.csv--Unnamed_307
Caption: **S4 Table**  The DICE Clusters.The gene clusters derived from the DICE dataset created by the GECO metric.(CSV)  Click here for additional data file
Genes (3): NKAPD1, CARD16, FAM3C

Column: pcbi.1009459.s010.csv--Unnamed_308
Caption: **S4 Table**  The DICE Clusters.The gene clusters derived from the DICE dataset created by the GECO metric.(CSV)  Click here for additional data file
Genes (4): SLC7A11, AIF1, ADARB1, MBP

Column: pcbi.1009459.s010.csv--Unnamed_309
Caption: **S4 Table**  The DICE Clusters.The gene clusters derived from the DICE dataset created by the GECO metric.(CSV)  Click here for additional data file
Genes (4): TRIQK, ZNF860, EIF4E, CHSY3

Column: pcbi.1009459.s010.csv--Unnamed_310
Caption: **S4 Table**  The DICE Clusters.The gene clusters derived from the DICE dataset created by the GECO metric.(CSV)  Click here for additional data file
Genes (4): FAM177B, SRFBP1, TMEM229B, CNEP1R1

Column: pcbi.1009459.s010.csv--Unnamed_311
Caption: **S4 Table**  The DICE Clusters.The gene clusters derived from the DICE dataset created by the GECO metric.(CSV)  Click here for additional data file
Genes (4): HOXC4, ITSN1, BCO2, CDC123

Column: pcbi.1009459.s010.csv--Unnamed_312
Caption: **S4 Table**  The DICE Clusters.The gene clusters derived from the DICE dataset created by the GECO metric.(CSV)  Click here for additional data file
Genes (4): COLGALT2, QTRT2, KLHL14, ITPRIPL2

Column: pcbi.1009459.s010.csv--Unnamed_313
Caption: **S4 Table**  The DICE Clusters.The gene clusters derived from the DICE dataset created by the GECO metric.(CSV)  Click here for additional data file
Genes (4): MMAA, MPIG6B, LEPROT, UGT2B17

Column: pcbi.1009459.s010.csv--Unnamed_314
Caption: **S4 Table**  The DICE Clusters.The gene clusters derived from the DICE dataset created by the GECO metric.(CSV)  Click here for additional data file
Genes (4): SACS, CLEC4C, NCR3, TAX1BP3

Column: pcbi.1009459.s010.csv--Unnamed_315
Caption: **S4 Table**  The DICE Clusters.The gene clusters derived from the DICE dataset created by the GECO metric.(CSV)  Click here for additional data file
Genes (4): RANBP17, IFI30, UVRAG, GEMIN6

Column: pcbi.1009459.s010.csv--Unnamed_316
Caption: **S4 Table**  The DICE Clusters.The gene clusters derived from the DICE dataset created by the GECO metric.(CSV)  Click here for additional data file
Genes (4): CHML, PRSS1, FTCDNL1, HOMER1

Column: pcbi.1009459.s010.csv--Unnamed_317
Caption: **S4 Table**  The DICE Clusters.The gene clusters derived from the DICE dataset created by the GECO metric.(CSV)  Click here for additional data file
Genes (4): HSBP1, SPIRE2, HLA-DOA, SUV39H2

Column: pcbi.1009459.s010.csv--Unnamed_318
Caption: **S4 Table**  The DICE Clusters.The gene clusters derived from the DICE dataset created by the GECO metric.(CSV)  Click here for additional data file
Genes (3): HLA-DMA, USP12, VIT

Column: pcbi.1009459.s010.csv--Unnamed_319
Caption: **S4 Table**  The DICE Clusters.The gene clusters derived from the DICE dataset created by the GECO metric.(CSV)  Click here for additional data file
Genes (4): SRP19, BTNL2, ADGRG1, PLEKHO2

Column: pcbi.1009459.s010.csv--Unnamed_320
Caption: **S4 Table**  The DICE Clusters.The gene clusters derived from the DICE dataset created by the GECO metric.(CSV)  Click here for additional data file
Genes (4): HNRNPU, STMP1, TSBP1, KRT81

Column: pcbi.1009459.s010.csv--Unnamed_321
Caption: **S4 Table**  The DICE Clusters.The gene clusters derived from the DICE dataset created by the GECO metric.(CSV)  Click here for additional data file
Genes (4): DDR1, KLRC2, IL10RB, RANBP2

Column: pcbi.1009459.s010.csv--Unnamed_322
Caption: **S4 Table**  The DICE Clusters.The gene clusters derived from the DICE dataset created by the GECO metric.(CSV)  Click here for additional data file
Genes (4): TCTN1, KLRC3, CEBPA, RPIA

Column: pcbi.1009459.s010.csv--Unnamed_323
Caption: **S4 Table**  The DICE Clusters.The gene clusters derived from the DICE dataset created by the GECO metric.(CSV)  Click here for additional data file
Genes (3): DPF3, LHFPL7, TRIP12

Column: pcbi.1009459.s010.csv--Unnamed_324
Caption: **S4 Table**  The DICE Clusters.The gene clusters derived from the DICE dataset created by the GECO metric.(CSV)  Click here for additional data file
Genes (3): NUS1, HCAR3, GOLGA8O

Column: pcbi.1009459.s014.csv--NAME
Caption: **S8 Table**  The whole-blood Tuberculosis signature.The whole-blood TB signature from Berry et. al. [21].(CSV)  Click here for additional data file
Genes (247): TPD52, C9orf72, LTB4R, AGMAT, RSAD2, TPM2, IL1RN, PSTPIP2, SLC22A4, CR1, QPCT, IFI35, GCH1, EEIG1, ANKRD22, SOX8, HK2, TAP2, FCER1G, CLEC4D, TAP1, NAIP, ID3, OASL, CASP4, GPR141, OAS3, CLYBL, DHRS9, ZBP1, CD28, DOCK9, LRFN3, NR3C2, HERC5, CD27, RHBDF2, PML, SOD2, MAFB, C5, OAS1, LIMK2, PSME1, CD274, SP140, TIMM10, ALDH1A1, CD59, TNFRSF25, TMEM51, MMP9, WARS1, SORT1, FFAR2, BRSK1, RTP4, APOL1, IL7R, SOCS1, CAPN12, CXCL10, SAMD9L, TRAFD1, DHRS12, IFI6, BCL6, ADM, MORC2, PIK3C2B, DTX3L, GRAP, IFIT5, CDK5RAP2, PARP9, XAF1, POLR1E, TRIB2, NELL2, IRF7, TCN2, CLEC12A, PARP10, ASPHD2, SOCS3, PSMB9, KLF12, TXNDC12, ZNF525, PFKFB3, HLA-DPB1, ABLIM1, RIGI, PVRIG, CD40LG, OAS2, TRIM5, PLSCR1, PRRG4, H2BC18, UBE2L6, LPCAT2, PLAUR, APOL2, CD3D, KRT72, MTHFD2, FBXO6, BLK, PSME2, CEACAM1, GBP5, SLC30A1, WDFY1, P2RY14, ATP8B2, C1QB, SERPINA1, KCNJ15, TNFAIP6, CHMP5, TSHZ2, GBP2, NDRG2, SIGLEC5, DYSF, SESN1, LMNB1, KREMEN1, CREB5, SATB1, ZNF429, TLR2, FLVCR2, STX11, SRBD1, SERPING1, CMPK2, ZNF438, IL18RAP, IFITM3, DDX60, RAB20, IL15, NBN, AGPAT3, GADD45B, IFI16, PHTF1, IFT38, ZDHHC19, ABHD14A, ISG15, STAT1, CALHM6, ETV7, CCR6, SPOCK2, EPB41L3, IFI44, LIN7A, IFIT2, ENTPD1, HPSE, MEF2D, STOM, GADD45G, PARP14, LACTB, FCGR1A, JAK2, CD151, ACTA2, PRDM1, C12orf57, OSM, ATF3, SUCNR1, CASP5, MAPK14, H2AC20, STAT2, BIN1, LILRB4, WDFY3, ABCG1, DUSP3, LHFPL2, APOL6, IFIH1, ETS1, MYC, B3GNT8, CACNA1I, TCF7, IFIT3, XRN1, TLR5, TIFA, IFITM1, ATP6V0E2, CD5, GBP1, DYNLT1, FCAR, LBH, VAMP5, ACOT9, IFI44L, PGLYRP1, MAGEE1, BCAS4, EPSTI1, SLC26A8, CDK5R1, SIRPG, GZMK, LAP3, FCGBP, LILRA5, GK, CD38, SIPA1L2, AIM2, GBP6, EPHA4, IKZF3, SRPK1, GBP4, EVI2A, FCRLA, BATF2, GYG1, PIK3IP1, SESTD1, PASK, TRIM22, GPR84, ASGR2, KIF1B, CFAP68, GAS6, TNFSF13B, TNFSF10, SMARCD3, FRMD3, AFF1
